Paper: PMC12535201
Gene lists read by software from the paper's tables and supplementary files (Rummagene). Names were converted to human gene symbols, whatever the organism studied; row order is not kept.

Column: ECE3-15-e72362.nxml-TABLE_1-Gene
Genes (13): MT-ATP6, MT-ATP8, MT-CO1, MT-CO2, MT-CO3, MT-CYB, MT-ND1, MT-ND2, MT-ND3, MT-ND4, MT-ND4L, MT-ND5, MT-ND6
